Source: Rummagene, which extracts columns of genes from supplementary tables. Genes are given as human symbols even where the study used another organism, and not in the table's order.

Genes (6): CEBPB FOXP1 HNF1A HNF4A ONECUT1 TEAD1
Column: v1.xml-Table_3-Transcription_Factor

Paper: PMC4282974
